Paper: PMC9095505
Gene lists read by software from the paper's tables and supplementary files (Rummagene). Names were converted to human gene symbols, whatever the organism studied; row order is not kept.

Column: molce-45-5-306-supple2.xlsx-S6-Unnamed_1
Caption: with 0.5 μg of the RT product in the presence of specific primer sets (**Supplementary Table S1**)
Genes (39): ADCYAP1 CD34 CHAT CHRNB3 DDC DDIT4 DUSP1 EDN1 FKBP5 FOS GABRD HTR3A HTR4 LRP8 MCTP2 NR1D1 NR4A2 NTS NTSR1 OXT PER2 PER3 PRIMA1 PTPRR RAPGEF5 RELN SGK1 SLC17A7 SLC5A7 SLC6A13 SLCO1C1 SOX9 SULT1A1 SYNJ2 TAC1 TACR1 VGF VIP ZBTB16
